Paper: PMC9729304 (part 3 of 25)
Gene lists read by software from the paper's tables and supplementary files (Rummagene). Names were converted to human gene symbols, whatever the organism studied; row order is not kept.

Column: 41467_2022_35043_MOESM6_ESM.xlsx-ACI_Basal_virginDrug_vs_virginC-Gene_name
Caption: TGFBRi treatment-related differences in both cell types (Supplementary Fig. 8a, b and Supplementary Data **3**)  Supplementary Dataset 3
Genes (1587): AAMP, ABCD2, ABCD3, ABCF3, ABHD2, ABI3, ABL1, ABR, ACAA2, ACACB, ACAD11, ACADL, ACBD3, ACD, ACE, ACLY, ACSM3, ACTA1, ACTA2, ACTB, ACTG1, ACTN1, ACTR6, ACTR8, ADAM17, ADAM9, ADAMTS1, ADAMTS3, ADAMTS7, ADAMTSL3, ADCY1, ADCY4, ADCY7, ADCYAP1R1, ADGRE5, ADGRL2, ADGRL4, ADM, ADRA1A, ADRM1, AFF1, AGMO, AGPAT5, AGRN, AGTPBP1, AGTRAP, AHR, AIF1, AIMP2, AKAP8L, AKIP1, AKR1C3, ALDOA, ALG11, ALKBH7, ALOXE3, AMBRA1, ANAPC1, ANKFY1, ANKRD13A, ANO1, ANP32E, ANPEP, ANXA8, AP1AR, AP1G1, AP2A1, AP2A2, AP2B1, AP3B1, AP3D1, APAF1, APOLD1, AQP1, AQR, ARB2A, ARC, AREL1, ARF3, ARF6, ARHGAP12, ARHGAP15, ARHGAP31, ARHGAP35, ARHGEF11, ARHGEF12, ARHGEF15, ARHGEF3, ARID4B, ARID5B, ARNT2, ARPC2, ARPC5, ARRDC4, ARSI, AS3MT, ASIC2, ASTN1, ATE1, ATF4, ATG13, ATG3, ATG4A, ATM, ATP13A2, ATP1B2, ATP2A1, ATP2A2, ATP6V0E2, ATP6V1A, ATP6V1C1, ATP8B1, AXL, AZIN2, B2M, B4GALT6, BACE1, BAG2, BCAM, BCL11B, BCL6, BCL7B, BCORL1, BDNF, BDP1, BECN1, BEST1, BICD2, BICDL1, BICRAL, BLNK, BMP3, BMP7, BMS1, BNC1, BNC2, BNIP3, BOC, BORCS5, BORCS8, BRD4, BRI3, BRK1, BRPF1, BSDC1, BTBD10, BTBD3, BTC, BTG3, BTN1A1, BUB3, C1QL3, C1R, C20orf204, C4B, CA13, CAAP1, CACHD1, CACNA1H, CACNB1, CACYBP, CAD, CALM2, CALML3, CALR, CALU, CAMKMT, CAMSAP1, CAPN1, CAPN5, CAPRIN1, CAPZA2, CARMIL1, CAT, CAV2, CAV3, CAVIN1, CBR3, CBX3, CCAR2, CCDC126, CCDC163, CCDC174, CCDC92, CCL11, CCL21, CCM2, CCNE1, CCNH, CCNK, CCNL2, CCPG1, CD109, CD24, CD2AP, CD36, CD38, CD55, CD74, CD8A, CDC14B, CDC25A, CDC25C, CDC42, CDC50B, CDC73, CDCP1, CDH1, CDH16, CDH2, CDH5, CDHR1, CDK11B, CDK19, CDK2, CDK9, CDKN1A, CDKN1C, CEBPB, CEBPD, CELF1, CENPL, CEP131, CEP70, CFAP20, CHD7, CHKB, CHML, CHORDC1, CHST10, CHTF8, CIAPIN1, CIRSR, CKS1B, CKS2, CLASP2, CLASRP, CLCA1, CLCA2, CLCN5, CLDN3, CLDN4, CLDN5, CLIP2, CLK2, CLK3, CLK4, CLOCK, CLPB, CLPX, CLSTN1, CLSTN2, CLTB, CLTC, CLUH, CLVS1, CMTM6, CNKSR2, CNN3, CNNM1, CNOT1, CNOT7, CNTFR, COA5, COL14A1, COL16A1, COL17A1, COL4A1, COL5A1, COL6A2, COPA, COPZ2, COQ10A, CORO1A, COX4I1, COXFA4L2, CPAP, CPNE2, CPNE3, CPSF1, CPSF2, CPSF6, CPSF7, CPT1A, CRK, CRYL1, CRYZL1, CSDE1, CSF2RB, CSNK1G1, CSRNP3, CTBP1, CTDNEP1, CTDSPL, CTH, CTNNB1, CTNND1, CTSE, CTTNBP2NL, CTXN3, CXCL14, CXCL2, CXCR3, CYFIP1, CYFIP2, CYP2U1, CYTL1, DAB2IP, DACT3, DAG1, DAXX, DAZAP1, DCAF10, DCAF6, DCAF8, DCLRE1B, DDA1, DDB1, DDR1, DDX17, DDX19B, DDX6, DEAF1, DEK, DEPDC7, DESI1, DEXI, DGKE, DHX35, DHX38, DHX8, DIP2A, DKK2, DLD, DLG1, DLG5, DLK1, DLST, DMBT1, DMPK, DNAH1, DNAJA1, DNAJB13, DNAJC10, DNAJC13, DNAJC17, DNAJC5, DOC2B, DOCK1, DOCK11, DOCK7, DPEP2, DPF2, DPP8, DPP9, DPY19L1, DPYSL2, DRAP1, DSC3, DSCAM, DSG3, DSTYK, DTNBP1, DUOX1, DUOXA1, DUSP1, DUSP3, DUSP4, DUSP5, DUSP6, DYNC1I2, DYNC1LI2, DYNLL2, DYRK1A, E2F4, EBAG9, ECI1, ECI2, EDEM1, EDEM3, EDNRA, EEF1A1, EEF2, EFHD2, EFR3A, EGFR, EGLN2, EGR4, EHF, EID1, EIF1, EIF1AX, EIF2S2, EIF4B, EIF5, ELF2, ELK4, ELN, ELOC, ELOVL2, EMP2, ENKUR, ENPP3, ENTPD1, ENTPD2, EPHB1, EPHB6, EPN2, EPS15, ERAP1, ERBB3, ERF, ERH, ERLIN2, ERN1, ERRFI1, ESCO1, ESRRA, ESRRG, ESYT2, ETHE1, EVA1A, EVPL, EXOC6, EXOC6B, EXOSC8, EXT1, EYA3, EZR, F2R, FA2H, FABP5, FAHD1, FAM110A, FAM131B, FAM133B, FAM13B, FAM168B, FAM174C, FAM20B, FAM216A, FAM217B, FAM222A, FAM43A, FAM53B, FAN1, FARP1, FASN, FBN1, FBN2, FBXL3, FBXL4, FBXO28, FCF1, FGF18, FGFR4, FHOD3, FKBP3, FLII, FLNA, FLNB, FLT1, FMO3, FN1, FNDC1, FNDC3B, FNDC7, FNIP1, FNIP2, FOXJ3, FOXK1, FOXP4, FOXRED2, FRMD4A, FRMD6, FRMD8, FRS2, FRS3, FRZB, FURIN, FXYD3, FXYD5, FYCO1, G0S2, GABPA, GADD45G, GADD45GIP1, GALC, GALNT2, GALT, GANAB, GAR1, GAS7, GBA1, GBF1, GBP5, GBX2, GCN1, GCNT1, GCNT2, GCNT3, GEMIN2, GFOD1, GHDC, GIGYF1, GIMAP4, GIT2, GJB2, GLG1, GLI2, GLMN, GLMP, GLUL, GLYR1, GNAS, GNB1, GNB2, GNG2, GNL3L, GOLGA4, GOLM2, GOSR1, GPANK1, GPCPD1, GPD1L, GPM6B, GPR132, GPR155, GREM1, GRHL2, GRIK2, GRN, GSC, GSK3A, GSKIP, GTF2B, GTF2E2, GTF2H2, GTF3C1, GTF3C3, GTF3C4, GTPBP1, GXYLT1, GYPC, H2AX, H2AZ1, H3-3B, H6PD, HACD1, HADHA, HBS1L, HCN3, HCN4, HDAC2, HDAC3, HDLBP, HEATR5B, HECA, HENMT1, HEPH, HERC3, HERPUD1, HIBADH, HIPK1, HMGCR, HMGCS1, HMGCS2, HNRNPA2B1, HNRNPL, HNRNPUL1, HOMER3, HOXB3, HPGD, HR, HS6ST1, HSD11B1, HSD17B11, HSF1, HSF2BP, HSPA12A, HSPA14, HSPB6, HTR2A, HTRA2, HYOU1, IARS1, ICAM2, ICAM4, ID4, IDE, IER2, IER3, IFITM1, IFRD2, IFT43, IGF2R, IGFBP5, IGSF3, IKBIP, IKZF5, IL16, IL1R1, IL33, IL36R, IL3RA, ILK, INAFM1, INO80E, INTS5, IP6K1, IPO9, IQGAP1, IRAG1, IRAK1, IRAK2, IREB2, IRF2, IRF2BP1, IRF6, IRGQ, IRX5, ISCA2, ITCH, ITGA10, ITGA6, ITGA8, ITGAM, ITGB1BP1, ITGB4, ITGBL1, ITPA, ITPR3, ITPRID2, JAM3, JMJD6, JOSD1, JUNB, KAT5, KCMF1, KCNG1, KCNG3, KDELR1, KDELR2, KDM4A, KIDINS220, KIF16B, KIF1B, KIF5A, KIT, KLC4, KLF12, KLF15, KLHL10, KLHL11, KLHL29, KMT2E, KPNA2, KREMEN1, KRT5, KRT8, LAMA3, LAMA4, LAMB3, LAMC1, LAMC3, LAMTOR3, LASP1, LATS1, LAX1, LCP2, LETM2, LGALS7, LGI4, LGR5, LHFPL2, LIG3, LIMA1, LIMD1, LIMK1, LIN7C, LLGL1, LMAN2L, LMCD1, LMO4, LMO7, LMOD1, LOX, LOXL2, LOXL3, LPAR2, LPCAT1, LPIN1, LPIN2, LRAT, LRATD1, LRP4, LRP6, LRRC4, LRRC47, LRRC58, LRRC8B, LRRFIP1, LRRK2, LSS, LTBP2, LTBP3, LTBP4, LTN1, LUC7L2, LUC7L3, LUZP1, LYAR, LYPLA2, LYVE1, LZTS1, MAD1L1, MAFB, MAGI1, MAGI2, MAGT1, MAML3, MAN2A2, MAN2B1, MANBAL, MAP2K7, MAP3K12, MAP3K2, MAP3K3, MAP3K7CL, MAP4, MAP7D1, MAPK1, MAPK15, MAPK6, MAPKAPK5, MAPRE3, MARCHF8, MARCKS, MARK4, MARVELD3, MAST2, MAST3, MATCAP1, MATN4, MAX, MBD2, MBD6, MBNL1, MBP, MBTPS1, MDGA1, MDM2, MED1, MED12, MED21, MED24, MED4, MET, METAP2, METTL6, METTL9, MFAP3L, MFAP4, MFHAS1, MFN2, MGARP, MGLL, MGP, MICAL2, MID2, MIER2, MINK1, MLLT11, MLPH, MLX, MME, MMP14, MMP9, MMRN2, MN1, MOB1A, MOB1B, MOCS1, MPHOSPH8, MPRIP, MPZ, MRAS, MRC2, MRGPRE, MRPL51, MSL1, MSLN, MSN, MTERF3, MTFR1, MTHFS, MTMR10, MTMR3, MTOR, MTUS2, MUC15, MUL1, MVP, MYBPC1, MYC, MYH14, MYL12B, MYO18A, MYO1C, MYO1D, MYO5A, MYO5C, MYO9B, MYOF, MYORG, MYPOP, NAA30, NAA35, NAB2, NAF1, NARS1, NAV2, NCAPH2, NCKAP5L, NCOA1, NCOA3, NCOR1, NDC1, NDRG4, NDST1, NDUFA11, NDUFAF4, NECTIN2, NECTIN3, NEDD4, NEK1, NEK9, NEXN, NFATC1, NFATC3, NFIX, NFYA, NGB, NGDN, NID2, NKAP, NOP56, NOS2, NOTCH1, NOTCH2, NPDC1, NPHP3, NPL, NPTX2, NR1I3, NR4A1, NRG2, NRGN, NRIP1, NRP1, NRROS, NRTN, NSFL1C, NSMCE4A, NTM, NTMT1, NUDT15, NUDT3, NUDT4, NUDT6, NUP155, NUP210, NUP214, NUP85, NXNL2, NYX, OASL, OAZ1, OCRL, ODAM, OGFOD1, OPA1, ORAI2, ORC2, ORC4, OSBP, OSBPL5, OVOL1, P2RX5, P2RY14, P4HB, PABPC1, PACC1, PADI2, PAF1, PAFAH1B1, PAG1, PAIP1, PAIP2, PAM, PANK2, PAPPA, PAPSS2, PARD3, PARP14, PARP2, PARVA, PAWR, PBDC1, PBX3, PCDH17, PCDHA13, PCDHA8, PCDHB3, PCDHB4, PCDHB6, PCDHGA1, PCDHGA10, PCDHGA7, PCDHGA9, PCDHGB7, PCDHGC3, PCED1B, PCGF5, PCGF6, PCLO, PCNP, PCOLCE2, PCSK1, PCSK6, PCSK7, PCYOX1, PCYT2, PDCD10, PDCD11, PDCD7, PDCL3, PDE2A, PDE4C, PDGFB, PDGFRA, PDGFRB, PDHB, PDHX, PDK4, PDLIM7, PDXK, PECAM1, PEF1, PELI2, PELO, PFDN2, PFKL, PGAP1, PGF, PGM1, PGP, PGR, PHETA2, PHF2, PHF23, PHKG2, PHLDA1, PHLDA3, PHLDB1, PI4K2A, PI4KA, PI4KB, PIBF1, PIEZO1, PIGQ, PIK3AP1, PIK3R4, PKD2, PKP1, PLA2G2C, PLA2G4A, PLCD3, PLCG1, PLCL2, PLD1, PLD5, PLEKHF1, PLEKHM1, PLET1, PLG, PLK3, PLSCR2, PLXNA3, PLXNA4, PLXNB2, PLXNB3, PM20D2, PNKP, PNPLA1, POGLUT3, POLDIP3, POLE, POLE4, POLR2G, POLR2M, POLR3F, POLR3GL, POU3F1, PPFIA1, PPIG, PPIL4, PPM1A, PPM1B, PPP1CB, PPP1R12A, PPP1R13B, PPP1R15B, PPP1R1B, PPP1R37, PPP2CB, PPP2R3A, PPP4R1, PPP4R2, PPP6R1, PPT1, PRAG1, PRDX4, PRDX6, PREX1, PRICKLE1, PRKAA2, PRKAB2, PRKACB, PRKAR2A, PRKCA, PRKD3, PRKX, PRMT1, PRMT2, PRPF18, PRPF19, PRPF31, PRPF39, PRPF8, PRPS2, PRPSAP1, PRR13, PRR7, PRRC2A, PRRC2B, PSD4, PSIP1, PSMA5, PTBP1, PTBP3, PTCD3, PTDSS1, PTGDS, PTGES3, PTGFRN, PTGR1, PTGR3, PTHLH, PTK2, PTK2B, PTPRC, PTPRCAP, PTPRF, PTPRG, PTPRK, PTPRO, PTPRS, PTPRT, PTPRZ1, PURB, PVR, PXDN, QSOX2, RAB11B, RAB11FIP1, RAB14, RAB17, RAB1B, RAB21, RAB24, RAB25, RAB28, RAB4A, RAB4B, RAB5A, RAB5C, RAB5IF, RABEP1, RABGAP1, RAD18, RAD54L2, RAI14, RALB, RALY, RAMP1, RANBP10, RAP1A, RAP1GDS1, RARRES1, RASD1, RASL11B, RASL12, RASSF6, RASSF8, RBBP7, RBM22, RBM33, RBM5, RBM7, RBM8A, RBMS1, RBMS2, RBMX, RBMX2, RBPMS2, RBSN, RCAN2, RCHY1, REEP3, RELCH, REM2, REX1BD, RFX5, RGL1, RHBDD1, RHBDF1, RHBDF2, RHEB, RHOG, RHOT1, RHPN2, RIPK1, RLN1, RNF167, RNF217, RNF227, RNF24, RNF39, RO60, ROBO1, ROR1, RP9, RPIA, RPL10, RPL14, RPL19, RPL32, RPS12, RPS15A, RPS18, RPS23, RPS6KA1, RPSA, RRAD, RRAGA, RRAS, RRN3, RSPO2, RTF1, RTN4, RXRA, RYBP, S100A11, S100A14, S100A6, S100B, S1PR1, S1PR2, S1PR4, SAFB, SAMHD1, SAR1B, SARDH, SAT1, SATB2, SAXO6, SC5D, SCAF8, SCGB1C1, SCHIP1, SCIN, SCN4B, SCNN1G, SCOC, SCUBE3, SDC2, SDC3, SDF4, SEC16A, SEC24C, SEC61A1, SEL1L, SELE, SEMA3C, SEMA3D, SEMA3F, SEMA5A, SEMA6D, SEPTIN7, SERTAD3, SETD7, SEZ6L, SF3A2, SF3B3, SF3B4, SFPQ, SFR1, SFT2D1, SFT2D2, SGK1, SGPL1, SH3BGR, SH3BGRL2, SH3GL1, SH3GL3, SHROOM2, SHTN1, SIPA1L1, SIRT7, SLBP, SLC10A7, SLC12A8, SLC14A1, SLC16A1, SLC1A2, SLC23A2, SLC25A19, SLC25A24, SLC25A28, SLC25A29, SLC25A44, SLC25A45, SLC26A2, SLC26A9, SLC27A1, SLC2A12, SLC2A8, SLC30A4, SLC38A2, SLC39A1, SLC39A10, SLC39A9, SLC3A1, SLC44A1, SLC44A2, SLC4A11, SLC5A8, SLC5A9, SLC6A2, SLC6A8, SLC7A11, SLC7A2, SLC7A3, SLC7A6, SLC7A8, SLCO2A1, SLCO2B1, SMAD2, SMARCA2, SMARCC1, SMCR8, SMG7, SMIM13, SMIM22, SMIM29, SMO, SMPD2, SMPD3, SMYD3, SNAI2, SNAPC2, SNAPC3, SNAPIN, SND1, SNRNP200, SNRNP48, SNRNP70, SNX15, SNX16, SNX19, SNX2, SNX33, SNX7, SOBP, SOCS1, SON, SORCS2, SORL1, SOX18, SOX6, SPARC, SPATA2L, SPATS2L, SPCS2, SPDYA, SPECC1L, SPEN, SPINDOC, SPOCK2, SPPL2A, SPRN, SPRY1, SPSB3, SPTAN1, SPTB, SPTBN1, SRCIN1, SRGAP3, SRL, SRRM1, SRSF10, SRSF7, SSBP3, SSC5D, SSR1, SSTR1, ST14, ST7L, ST8SIA4, STAC2, STAT5A, STAT5B, STC2, STEAP1, STK24, STK4, STT3B, STX17, STXBP5, STYX, SUCLA2, SULF1, SULF2, SUMO1, SUPT16H, SUPT6H, SWI5, SWT1, SYDE1, SYNPO, SYNPO2, TAB2, TACC1, TACR1, TACSTD2, TAF1D, TANC1, TANK, TBC1D14, TBC1D2, TBC1D20, TBC1D22B, TBC1D24, TBC1D2B, TBC1D9, TBC1D9B, TBCC, TBCEL, TBL1X, TBX1, TBX19, TBX21, TBX3, TBXAS1, TCEA3, TCEAL9, TCERG1, TCF7L2, TCN2, TDP2, TEC, TENM2, TERT, TESK1, TEX30, TFAP2B, TFB2M, TGFB1, TGFBI, TGFBR1, TGFBR2, TGOLN2, THADA, THAP11, THBS1, THBS4, THOC1, THTPA, THUMPD2, TIAL1, TIFA, TIMCC, TIMM17A, TIMP1, TIPARP, TIPE2, TJP1, TJP2, TLN1, TLR4, TM2D1, TMBIM6, TMC7, TMED3, TMED9, TMEM117, TMEM120A, TMEM127, TMEM132E, TMEM200C, TMEM214, TMEM243, TMEM250, TMEM260, TMEM265, TMEM38B, TMEM40, TMEM41A, TMEM43, TMEM65, TMPRSS6, TMPRSS7, TMTC3, TMUB1, TMX1, TMX4, TNFAIP2, TNFSF12, TNFSF4, TNIK, TNNT1, TNS1, TOB1, TOMM20, TOMM40L, TONSL, TOP2B, TOR1A, TOX2, TP53I13, TP53INP2, TP63, TPCN1, TPP1, TPRG1, TRA2B, TRAK2, TRAPPC8, TRDMT1, TRIL, TRIM16, TRIM27, TRIM29, TRIM44, TRIP10, TRMT10C, TRMT112, TRMT13, TRNAU1AP, TRPV1, TRPV6, TSC2, TSC22D1, TSLIG3C, TSN, TSPAN33, TSPAN9, TSPYL2, TTC7A, TTYH1, TUBA1C, TULP1, TULP4, TUSC3, TWIST1, TXLNA, TXNDC5, TXNRD3, U2AF1, UBA1, UBA3, UBA6, UBAP2, UBB, UBD, UBE2B, UBE2D2, UBE2D4, UBE2E3, UBE2G1, UBE2H, UBE2J2, UBE2M, UBE2N, UBE2S, UBE2V1, UBE2V2, UBE3B, UBQLN2, UBQLN4, UBR4, UCHL3, UCP2, UGCG, UGGT1, ULK2, UNC13B, UPF3A, USP10, USP13, USP22, USP40, USP47, USP54, USP6NL, USP8, UTP11, UVSSA, VAMP4, VANGL2, VAPA, VASN, VASP, VAT1, VAV2, VDR, VEGFB, VPS33A, VPS37A, VPS39, VTCN1, WASF2, WASHC1, WASHC2C, WBP2, WDFY1, WDR33, WDR4, WDR75, WFDC2, WFS1, WHAMM, WIF1, WIPF2, WNK2, WNT2B, WNT5A, WRNIP1, WTAP, WWC2, WWP2, WWTR1, XIAP, XPO5, XPO6, YAF2, YBX3, YPEL2, ZBTB26, ZBTB39, ZBTB4, ZBTB40, ZBTB44, ZBTB5, ZBTB9, ZC3H12C, ZC3HAV1, ZCCHC10, ZCCHC24, ZDHHC15, ZDHHC18, ZDHHC21, ZDHHC23, ZDHHC5, ZFAND2A, ZFHX4, ZFP36L1, ZFP91, ZHX2, ZKSCAN7, ZNF112, ZNF292, ZNFX1, ZNRF2, ZSWIM8, ZYX

Column: 41467_2022_35043_MOESM6_ESM.xlsx-ACI_Luminal_parousDr_vs_parousC-Gene_name
Caption: TGFBRi treatment-related differences in both cell types (Supplementary Fig. 8a, b and Supplementary Data **3**)  Supplementary Dataset 3
Genes (177): ABCD3, ABHD2, ACSS2, ADM, AFF1, ALAS1, ALDH2, ALK, ANG, AQP5, ARHGAP12, ARHGAP35, ARHGEF9, ARL4D, ARSL, ATP11A, ATP13A3, BCL3, BPIFB2, BSN, CASP3, CCDC8, CD24, CEMIP2, CIRBP, CLIP2, CLU, CNOT1, COA5, CPNE3, CSDE1, CTNND1, DDX17, DDX3X, DENR, DIP2C, DMXL1, DOP1B, DRG1, DSCAM, DUSP6, DYNC1H1, EDEM3, EMP2, ENDOU, ERN1, ETNK1, ETS2, EVPL, EZR, F5, FASN, FCRLA, FGFR3, FKBP3, FLNB, GBE1, GCNT3, HIPK1, HNRNPL, IGF2R, IMPA2, IPPK, IRS2, IRX2, ITGA10, ITGB4, KAT5, KDELR1, KHSRP, KIDINS220, KIF13B, KIF1B, KRT24, LAMA3, LAMC1, LARP4B, LPIN1, LPIN2, LRBA, LTBP3, MAN2A1, MAN2B1, MAN2B2, MANSC1, MAP3K12, MAPK8IP1, MARCHF6, MMP14, MOB1A, MOCS2, MRC2, MRPL45, MRPL51, MTHFS, MYO5B, NCOR2, NDUFB10, NR1D1, NR1H4, NUBP1, NUDT3, NUP205, OLFML2A, P4HA2, PAFAH1B1, PCDHA13, PCDHA4, PCNX1, PDIA6, PDPK1, PER1, PFKL, PHLPP2, PIK3R6, PIM3, PKD1, PLD2, PLOD3, PLXNA4, POLDIP3, POR, POU2F1, PPIC, PPL, PRDM2, PRMT1, PRPF8, PRSS22, PTBP3, PTPN21, RAB1B, RAB28, RAP1GDS1, RCL1, RHBDD1, RIOK1, RNF24, RUNX1, S100A6, SCN1A, SCN7A, SCNN1A, SDC4, SERINC5, SF3A3, SFR1, SHANK2, SLC25A44, SLC38A2, SLC7A7, SLCO2A1, SMN1, SORT1, SPCS2, SPTBN1, ST6GAL1, STK4, SYNM, TANK, TLK2, TMED9, TMEM125, TNFSF10, TNRC6A, TSHZ3, UBB, UBE2E3, UBE4B, URB2, VCL, VIPR1, WFDC2, WNK2, WNT5A, XPNPEP3, ZBTB16

Column: 41467_2022_35043_MOESM6_ESM.xlsx-AC_Luminal_virginDru_vs_virginC-Gene_name
Caption: TGFBRi treatment-related differences in both cell types (Supplementary Fig. 8a, b and Supplementary Data **3**)  Supplementary Dataset 3
Genes (9): ACSS2, ARHGAP12, CA6, CATSPERD, CNTN1, COL9A2, ENDOU, PDZD7, SLC36A4

Column: 41467_2022_35043_MOESM6_ESM.xlsx-ACI_E2_TGFBRivsVeh_E2-neg-Gene_name
Caption: TGFBRi treatment-related differences in both cell types (Supplementary Fig. 8a, b and Supplementary Data **3**)  Supplementary Dataset 3
Genes (12): AOC1, CHRM3, CTLA4, DSCC1, FAS, IL36RN, LBHD2, LY6D, MYBL2, OLFML1, SERPINB2, VCAM1

Column: 41467_2022_35043_MOESM6_ESM.xlsx-ACI_E2_TBvsVeh_E2-pos-Gene_name
Caption: TGFBRi treatment-related differences in both cell types (Supplementary Fig. 8a, b and Supplementary Data **3**)  Supplementary Dataset 3
Genes (119): ACVRL1, ADAMTS12, ADAMTS5, ADCK2, ADORA2A, AGER, ANGPT2, ANKRD33B, APBA2, ASF1B, BNIP3, C1QTNF6, CABP1, CD27, CD79B, CDC14A, CHI3L1, CILP, CITED4, CLDN5, CNKSR3, CNOT6L, CPEB1, CTLA4, CXCL2, CYB5R4, CYP1A1, DCBLD2, DDR2, DES, DMBT1, DPP4, DSE, FAM220A, FBN2, FGD5, FLRT2, FMO1, GARIN4, GFPT1, GLO1, GOLGA5, GOT1, GPAT3, GPR19, GREM2, GRIK3, HECTD2, HHEX, HSD17B11, IDI1, IFNK, IGFBP2, IKBKE, IPO7, ITPRID1, IVD, KCNJ14, LAMA5, LAYN, LCMT2, LRRK2, LRRN3, LYST, MEGF9, MFNG, MICU3, MPZ, MSX1, MTSS1, MYCN, NCAPD3, NDRG1, NNMT, NPY1R, OTUB2, OTULIN, PALM2AKAP2, PARVB, PCDH7, PCDHB10, PGM5, PHLDB1, PIK3R5, PLA2G12A, PLEK, PLXND1, POLK, POLR3G, PPP1R1B, PTPDC1, PVR, PYGL, RASL10A, RRAD, SEMA4A, SEZ6, SHC1, SLC7A11, SLC9A2, SNTB1, SPNS3, STRN3, STX12, TDG, THSD7A, TIMM29, TMEM132E, TSC22D3, TSPAN11, TSPAN2, TXNIP, USP54, VCAN, VEGFC, WNT11, WNT4, ZAP70, ZCCHC10

Column: 41467_2022_35043_MOESM6_ESM.xlsx-ACI_E2_TFvsVeh_E2-pos-Gene_name
Caption: TGFBRi treatment-related differences in both cell types (Supplementary Fig. 8a, b and Supplementary Data **3**)  Supplementary Dataset 3
Genes (195): ABCC8, ACAT1, ACE, ACER2, ACY3, ADIPOQ, ADRA1A, AIFM2, ANKRD54, ARHGAP30, ARHGAP9, ATP2C2, BCO2, BMP3, BMP4, BPGM, C2, CABP1, CACNA1E, CADM3, CALR, CCN2, CCND2, CCR7, CD247, CD27, CD302, CD4, CD69, CD79B, CDH3, CFB, CFD, CFI, CHI3L1, CHST1, CIDEA, CKAP4, CNEP1R1, CNFN, CPNE8, CPQ, CRELD2, CRISPLD2, CSRP1, CTLA4, CTSA, CXCL10, DBI, DOK1, DUSP14, DYNLRB2, EDN1, EHBP1, EIF4E3, ELMOD1, EPB41L3, EPDR1, FAM107B, FAM220A, FGB, FGFR2, FHOD1, FOLR1, FOXA1, FTH1, FUT1, GAS6, GM2A, GNA12, GOLGA5, GPNMB, GPR37, GPR87, GPX3, GRIN2A, GZMM, H4C2, HERPUD1, HOMER2, HOXB13, HSD11B1, HSP90B1, HSPA5, IDI2, IFI30, IGF1, IGFBP5, INHA, IPPK, ISYNA1, ITGB3, ITPK1, KCNG3, KCNG4, KIF18B, KL, KLF2, KLK10, KRT5, LALBA, LAPTM5, LBP, LCMT2, LDHA, LDHC, LGALS7, LHPP, LINGO1, LINGO3, LTBP2, LTC4S, LYZL1, MACROH2A2, MAP2, MAPK13, MGP, MMD2, MREG, MSX1, MYCL, MYCN, NHS, NOD2, NPC2, NPY1R, NUCB1, PCCA, PCSK6, PDIA4, PHLDB1, PLK2, PLS1, POU3F1, PRELP, PRKCQ, PTGDS, PTK2, PTPN22, QSOX1, RAB15, RAC2, RASD2, RBM24, REEP1, REG3G, RGS1, RGS12, RHOH, RHPN1, S100B, SCARB1, SCPEP1, SDC2, SERPINB2, SERTAD2, SFXN1, SGCD, SIGLEC15, SIRT4, SLC13A2, SLC18A2, SLC1A7, SLC27A3, SLC29A1, SLC2A4, SLC6A14, SMARCA1, SMG6, SNORC, SOSTDC1, SPINK8, SPRR1A, SPTLC1, SQOR, ST6GALNAC6, TACSTD2, TAPBPL, TCF15, TDG, TF, TIMP4, TMEM150C, TMEM158, TMEM243, TNFSF13, TNNT2, TOX3, TRH, TRIM47, TTC9, UBD, ZAP70, ZDHHC15, ZMIZ1

Column: 41467_2022_35043_MOESM6_ESM.xlsx-ACI_E2_TBvsTF_E2-pos-Gene_name
Caption: TGFBRi treatment-related differences in both cell types (Supplementary Fig. 8a, b and Supplementary Data **3**)  Supplementary Dataset 3
Genes (153): ACVRL1, ADAMTS12, ADCK2, ADORA2A, AGER, AIFM2, ANGPT2, ANGPTL1, ANKRD33B, APBA2, AQP5, ARHGAP9, ASF1B, BCO2, BDKRB1, BMP4, BRCA2, CACNA1C, CCN2, CDC25B, CDC42EP3, CDCA2, CIDEA, CIRBP, CITED4, CLDN5, CNEP1R1, CNKSR3, CNOT6L, COL9A3, CPEB1, CSTF1, CXADR, CXCL2, CYP1A1, DCBLD2, DDR2, DMBT1, DNAH1, DOK1, DPP4, DSE, ELMOD1, F2RL1, FAR1, FBN2, FGD5, FHOD1, FUT4, GARIN4, GFPT1, GGN, GNRH1, GOT1, GPAT3, GPNMB, GPR19, GRIK3, GYPC, HECTD2, HHEX, HSD17B11, ICMT, IDH1, IDI2, IGFBP2, IKBKE, INKA1, ITPRID1, KCNJ14, KCTD1, KCTD21, KCTD8, KRT5, LAMA5, LAMC3, LGALS7, LMX1A, LRRK2, LTC4S, LYST, MACROH2A2, MAL2, MAP4K2, MEGF9, MGST2, MPZ, MX1, MYCL, NAP1L3, NCAPD3, NKD2, NNAT, OTUB2, PALM2AKAP2, PARVB, PCDH7, PCDHB10, PGM5, PIK3R5, PLA2G12A, PLET1, PLK2, PMAIP1, POLK, POU3F1, PPP2R2B, PRKCQ, PTPDC1, RAB7B, RANBP17, RAPGEF2, RASD2, RASL10A, RCAN1, REG3G, RRAD, RTP3, SAMD3, SERPINB2, SHC1, SHISA4, SIAH2, SLC23A3, SLC45A3, SLC6A14, SLC7A11, SMPDL3A, SNAI2, SNTB1, SP6, SPNS3, SPRR1A, SPTLC1, SRSF6, STX6, SUSD2, SWAP70, TIMM29, TMEM132E, TNFSF13, TRAF3IP2, TRDN, TSPAN2, TXNIP, VEGFC, VSTM4, WNT4, XTBD1, ZBTB18, ZBTB21, ZCCHC10, ZDHHC15

Column: 41467_2022_35043_MOESM1_ESM.pdf-1-Marker
Caption: signaling directly phosphorylated by TGFBR18, in the mammary glands of TGFBRi-treated animals (Supplementary Fig. **1a–c**)  Supplementary Information
Genes (7): CD24, CD34, ITGB1, PECAM1, PTPRC, THY1, VCAM1

Column: 41467_2022_35043_MOESM10_ESM.xlsx-SBC_gene_signature-gene
Caption: both strains (e.g., Id3, S100a4, and Epas1) (Supplementary Fig. 11a, b and Supplementary Data **7**)  Supplementary Dataset 7
Genes (327): ABI3BP, ADAMTS12, ADAMTS4, ADCY3, ADCY5, ADD3, AKAP12, AKAP6, AMIGO2, ANGPT2, ANXA5, AOC3, APOLD1, AQP1, ARHGAP10, ARHGDIB, ARHGEF7, ARL4A, ARL6IP5, ARPC1B, ASPN, ATP1B2, AVPR1A, B4GALT1, BCAM, BCAR3, BCR, BGN, BLOC1S1, BMP2, BTG1, C1QTNF1, C1QTNF2, C1QTNF5, C1QTNF7, CADM3, CALCRL, CALM1, CAP2, CASQ2, CAVIN3, CCDC80, CCL2, CCL7, CCN3, CCRL2, CCS, CD248, CD320, CD48, CD81, CDC42EP2, CDO1, CH25H, CILP, CLEC3B, CLMP, CNDP2, COL15A1, COL1A1, COL3A1, COL4A4, COL5A1, COL5A3, COL6A1, COL6A2, CORO1C, COX4I2, COXFA4L2, CPE, CPED1, CPQ, CPXM2, CREB3L1, CREM, CRIP1, CRY2, CRYAB, CSK, CSPG4, CSRP2, CST3, CTSH, CTSK, CYB5A, CYCS, CYGB, CYTH3, DAPK3, DCN, DDT, DENND5A, DES, DGKB, DLC1, DMPK, DOCK8, DOT1L, DPT, EBF1, ECM1, EDNRB, EFEMP1, EFHD1, EGFLAM, EHD2, EHD4, ELL2, ELN, EMP3, EPAS1, ESAM, ESD, FABP4, FABP5, FARP1, FBN1, FGF7, FGL2, FHL1, FILIP1, FKBP1A, FN1, FRY, FXYD1, FXYD5, FZD4, GBP2, GDA, GJA4, GJC1, GKAP1, GPC3, GPX1, GPX3, GRB10, GRINA, GSTO1, GUCY1A1, GUCY1B1, HAS1, HIP1, HOPX, HOXC8, HRC, HTRA1, HTRA3, ID1, ID2, ID3, IER5, IGF1, IGFBP4, IGFBP6, IGFBP7, INHBA, INPP4B, INSIG1, ISCA1, ITGA5, ITGA7, ITIH3, ITM2A, KANK2, KCNAB1, KLF4, KLF9, LAMA2, LAMA4, LDB2, LDB3, LGALS1, LGALS3, LHFPL2, LMO2, LOX, LOXL1, LOXL2, LPL, LRRC32, LTBP1, LUM, LXN, LYSMD2, MAP1A, MAP3K7CL, MAP3K8, MARK1, MCAM, MEOX2, MFAP2, MFAP5, MGP, MID1IP1, MNDA, MRGPRF, MTFR1L, MYL1, MYOCD, NDRG1, NEURL3, NHERF2, NOP14, NPDC1, NPY1R, NR2F2, NR4A2, NRGN, NRP1, NTRK2, NUCB2, OGN, OLFML1, OLFML2B, OLFML3, P2RX1, P4HA2, PAM, PCDH19, PCOLCE, PCP4L1, PDE3A, PDGFRA, PDGFRB, PDLIM1, PDRG1, PEA15, PKDCC, PKIG, PLAAT3, PLAC9, PLAGL1, PLAU, PLCB4, PLCE1, PLN, PMP22, PPARG, PRDM1, PRDM16, PREX2, PRRX1, PRRX2, PRSS23, PTGIR, PTP4A3, RAMP1, RAMP2, RARRES2, RASGRP2, RCAN1, RCAN2, RCN3, RCSD1, RELL1, REM1, RERGL, RFTN1, RGCC, RGS4, RHOJ, RRAD, S100A4, S100A6, S1PR3, SBSPON, SCPEP1, SDHAF1, SELENOM, SEPTIN4, SEPTIN8, SERF2, SERPINF1, SERPING1, SGCE, SHOX2, SIPA1L2, SLC1A5, SLC22A3, SLC35E4, SLC48A1, SLFN5, SLIT3, SNCG, SORT1, SPARC, SPARCL1, SPINK8, SPON2, ST3GAL4, STN1, SULT1A1, TAGLN2, TAX1BP3, TCF4, TENT5A, TESC, TFPI, TFPI2, TGFBI, THBD, THBS2, TIFA, TIMM13, TIMP1, TIMP4, TMEM109, TNFAIP6, TP53I11, TPM4, TPPP3, TPST1, TRARG1, TRIM47, TTLL7, TUBB2A, TWIST1, VCAM1, VIM, VKORC1, VPS37B, WFDC1, XIRP1, ZBTB16, ZEB1, ZEB2, ZFHX3
